Paper: PMC9029557
Gene lists read by software from the paper's tables and supplementary files (Rummagene). Names were converted to human gene symbols, whatever the organism studied; row order is not kept.

Column: jcm-11-02130.nxml--Gene
Caption: trial for treating cancer. Ten out of these twenty-eight genes have eleven approved drugs (**Table 1**)  List of approved drugs for candidate hub genes based on TTD database, DrugBank database, PubChem, ClinicalTrials.gov, and Drugs@FDA: FDA-Approved DrugsEGFRMETMTOREZH2KITCXCR4IL2SRCHCKERBB2
Genes (10): EZH2 MTOR SRC KIT MET ERBB2 IL2 EGFR CXCR4 HCK
